Paper: PMC12040900
Source: Rummagene, which extracts columns of genes from supplementary tables. Genes are given as human symbols even where the study used another organism, and not in the table's order.

Column: Table6.xlsx-common-DEGs-infor-Gene_Symbol
Genes (134): AKT1, AKT1S1, AKT2, ATG14, ATG4D, ATG7, ATG9A, ATM, BCAP31, BCL2L1, BCL2L11, BID, BIRC2, BIRC3, BIRC5, BNIP3L, BOK, CAPN2, CARD8, CASP1, CASP2, CASP4, CASP5, CASP8, CD14, CFLAR, CHMP2B, CHMP7, CHP1, CHUK, CRADD, CSF2RB, DAPK1, DAPK2, DBNL, DFFB, DYNC1H1, DYNC1LI1, DYNC1LI2, DYNLL1, E2F1, ELANE, ENDOD1, FAS, FUNDC1, GABARAPL2, GSN, IGF1R, IKBKB, IKBKG, IL1B, IL1RAP, IRAK4, IRF1, IRF2, IRF4, KPNB1, LAMP2, LAMTOR4, MAP1LC3B, MAP2K4, MAP3K1, MAP3K14, MAPK1, MAPK3, MCL1, MFN1, MTMR14, MTMR3, MYD88, NFKB1, NFKBIA, NFKBIE, NLRP1, OPA1, PAK2, PIK3CD, PIK3R2, PIK3R5, PINK1, PLEC, PLIN3, PPP3CA, PPP3CB, PPP3R1, PRF1, PRKACA, PRKAG2, PRKAR1A, PRKCD, PRKX, PSMB10, PSMB3, PSMB8, PSMB9, PSMD12, PSMD9, PSME4, PSMF1, RIPK1, RPS27A, RRAGB, RRAGC, SATB1, SCAF11, STAT3, TFDP1, TFDP2, TLR4, TNFRSF10B, TNFRSF10C, TNFRSF10D, TNFRSF1A, TNFRSF1B, TNFRSF25, TNFSF10, TRADD, TRAF1, TRAF3, TSC1, TUBA1A, TUBB1, TUBB4B, TUBB6, UBAP1, UBC, UBE2V1, VIM, VPS37C, WDR45, WIPI2, XIAP, YWHAB, YWHAZ

Column: Table11.xlsx-r-ID; Table11.xlsx-p-ID; Table12.xlsx-Sheet1-Hub_genes
Genes (14): AKT1, BCL2L1, BIRC2, BIRC3, CASP1, CASP8, CFLAR, IKBKB, IL1B, NFKBIA, RIPK1, STAT3, TNFRSF1A, XIAP

Column: Table1.xlsx-434_combined_genes-434_combined_autophagy_apoptosis_and_pyroptosis-related_genes
Genes (432): ACIN1, ADD1, AIFM1, AIM2, AKT1, AKT1S1, AKT2, AKT3, AMBRA1, APAF1, APC, APIP, APPL1, ARHGAP10, ARL13B, ATG10, ATG101, ATG12, ATG13, ATG14, ATG16L1, ATG3, ATG4A, ATG4B, ATG4C, ATG4D, ATG5, ATG7, ATG9A, ATG9B, ATM, AVEN, BAD, BAK1, BAX, BBC3, BCAP31, BCL2, BCL2L1, BCL2L11, BCL2L2, BECN1, BID, BIRC2, BIRC3, BIRC5, BMF, BMX, BNIP3L, BOK, C1QBP, CAPN1, CAPN2, CARD8, CASP1, CASP10, CASP2, CASP3, CASP4, CASP5, CASP6, CASP7, CASP8, CASP9, CD14, CDH1, CDKN2A, CETN1, CFLAR, CFTR, CHMP2A, CHMP2B, CHMP3, CHMP4A, CHMP4B, CHMP4C, CHMP6, CHMP7, CHP1, CHP2, CHUK, CLSPN, CRADD, CSF2RB, CSNK2A1, CSNK2A2, CSNK2B, CTNNB1, CYCS, DAPK1, DAPK2, DAPK3, DBNL, DCC, DEPTOR, DFFA, DFFB, DHX9, DIABLO, DNM1L, DSG1, DSG2, DSG3, DSP, DYNC1H1, DYNC1I1, DYNC1I2, DYNC1LI1, DYNC1LI2, DYNLL1, DYNLL2, E2F1, EEF1A1, ELANE, ENDOD1, ENDOG, EPAS1, EXOG, FADD, FAS, FASLG, FNTA, FUNDC1, GABARAP, GABARAPL1, GABARAPL2, GAS2, GFAP, GSDMA, GSDMB, GSDMC, GSDMD, GSDME, GSN, GZMA, GZMB, H1-0, H1-1, H1-2, H1-3, H1-4, H1-5, HBB, HDAC6, HELLS, HMGB1, HMGB2, HRK, HSF1, HSP90AA1, HSP90AB1, HSPA8, IFT88, IGF1, IGF1R, IGF2, IKBKB, IKBKG, IL18, IL1A, IL1B, IL1R1, IL1RAP, IL3, IL3RA, IRAK1, IRAK2, IRAK3, IRAK4, IRF1, IRF2, IRF3, IRF4, IRF5, IRF6, IRF7, JUN, KPNA1, KPNB1, LAMP2, LAMTOR1, LAMTOR2, LAMTOR3, LAMTOR4, LAMTOR5, LMNA, LMNB1, LTA, LY96, MAGED1, MAP1LC3A, MAP1LC3B, MAP1LC3C, MAP2K4, MAP3K1, MAP3K14, MAPK1, MAPK10, MAPK3, MAPK8, MAPT, MCL1, MDM2, MFN1, MFN2, MLST8, MTERF3, MTMR14, MTMR3, MTOR, MVB12A, MVB12B, MYC, MYD88, NAIP, NBR1, NFKB1, NFKBIA, NFKBIB, NFKBIE, NGF, NLRC4, NLRP1, NLRP6, NLRP9, NMT1, NTRK1, OCLN, OMA1, OPA1, PAK2, PARK7, PCNT, PEX5, PGAM5, PIK3C3, PIK3CA, PIK3CB, PIK3CD, PIK3CG, PIK3R1, PIK3R2, PIK3R3, PIK3R4, PIK3R5, PINK1, PKP1, PLEC, PLIN2, PLIN3, PMAIP1, PPP1R13B, PPP3CA, PPP3CB, PPP3CC, PPP3R1, PPP3R2, PRF1, PRKAA1, PRKAA2, PRKAB1, PRKAB2, PRKACA, PRKACB, PRKACG, PRKAG1, PRKAG2, PRKAG3, PRKAR1A, PRKAR1B, PRKAR2A, PRKAR2B, PRKCD, PRKCQ, PRKN, PRKX, PSMA1, PSMA2, PSMA3, PSMA4, PSMA5, PSMA6, PSMA7, PSMA8, PSMB1, PSMB10, PSMB11, PSMB2, PSMB3, PSMB4, PSMB5, PSMB6, PSMB7, PSMB8, PSMB9, PSMC1, PSMC2, PSMC3, PSMC4, PSMC5, PSMC6, PSMD1, PSMD10, PSMD11, PSMD12, PSMD13, PSMD14, PSMD2, PSMD3, PSMD4, PSMD5, PSMD6, PSMD7, PSMD8, PSMD9, PSME1, PSME2, PSME3, PSME4, PSMF1, PTK2, RB1CC1, RELA, RHEB, RIPK1, RNASE1, ROCK1, RPS27A, RPTOR, RRAGA, RRAGB, RRAGC, RRAGD, SATB1, SCAF11, SEM1, SEPTIN4, SFN, SLC38A9, SPTAN1, SQSTM1, SRC, STAT3, STK24, STK26, TFDP1, TFDP2, TICAM1, TICAM2, TJP1, TJP2, TLR4, TNF, TNFRSF10A, TNFRSF10B, TNFRSF10C, TNFRSF10D, TNFRSF1A, TNFRSF1B, TNFRSF21, TNFRSF25, TNFSF10, TOMM20, TOMM22, TOMM40, TOMM5, TOMM6, TOMM7, TOMM70, TP53, TP53BP2, TP63, TP73, TRADD, TRAF1, TRAF2, TRAF3, TREM2, TSC1, TSC2, TSG101, TUBA1A, TUBA1B, TUBA1C, TUBA3C, TUBA3D, TUBA3E, TUBA4A, TUBA4B, TUBA8, TUBAL3, TUBB1, TUBB2A, TUBB2B, TUBB3, TUBB4A, TUBB4B, TUBB6, TUBB8, TUBB8B, UACA, UBA52, UBAP1, UBB, UBC, UBE2N, UBE2V1, ULK1, UNC5A, UNC5B, USP30, UVRAG, VCP, VDAC1, VIM, VPS28, VPS37A, VPS37B, VPS37C, VPS37D, WDR45, WDR45B, WIPI1, WIPI2, XIAP, YWHAB, YWHAE, YWHAG, YWHAH, YWHAQ, YWHAZ, ZBP1

Column: Table8.xlsx-string_interactions_short_1-node1
Genes (122): AKT1, AKT1S1, AKT2, ATG14, ATG4D, ATG7, ATG9A, ATM, BCAP31, BCL2L1, BCL2L11, BID, BIRC2, BIRC3, BIRC5, BNIP3L, BOK, CAPN2, CARD8, CASP1, CASP2, CASP4, CASP5, CASP8, CD14, CFLAR, CHMP2B, CHMP7, CHP1, CHUK, CRADD, CSF2RB, DAPK1, DAPK2, DBNL, DFFB, DYNC1H1, DYNC1LI1, DYNC1LI2, DYNLL1, E2F1, ELANE, FAS, FUNDC1, GABARAPL2, GSN, IGF1R, IKBKB, IKBKG, IL1B, IL1RAP, IRAK4, IRF1, IRF2, IRF4, KPNB1, LAMP2, LAMTOR4, MAP1LC3B, MAP2K4, MAP3K1, MAP3K14, MAPK1, MAPK3, MCL1, MFN1, MTMR14, MTMR3, MYD88, NFKB1, NFKBIA, NFKBIE, NLRP1, OPA1, PAK2, PIK3CD, PIK3R2, PIK3R5, PINK1, PLEC, PLIN3, PPP3CA, PPP3CB, PPP3R1, PRF1, PRKACA, PRKAG2, PRKAR1A, PRKCD, PSMB10, PSMB3, PSMB8, PSMB9, PSMD12, PSMD9, PSME4, PSMF1, RIPK1, RPS27A, RRAGB, RRAGC, STAT3, TLR4, TNFRSF10B, TNFRSF10C, TNFRSF10D, TNFRSF1A, TNFRSF1B, TNFRSF25, TNFSF10, TRADD, TRAF1, TRAF3, TSC1, TUBA1A, TUBB4B, UBAP1, UBC, UBE2V1, VIM, WDR45, YWHAB

Column: Table8.xlsx-string_interactions_short_1-node2
Genes (126): AKT1S1, AKT2, ATG14, ATG4D, ATG7, ATG9A, ATM, BCL2L1, BCL2L11, BID, BIRC2, BIRC3, BIRC5, BNIP3L, BOK, CAPN2, CARD8, CASP1, CASP2, CASP4, CASP5, CASP8, CD14, CFLAR, CHMP2B, CHMP7, CHP1, CHUK, CRADD, CSF2RB, DAPK1, DAPK2, DFFB, DYNC1LI1, DYNC1LI2, DYNLL1, E2F1, ELANE, FAS, FUNDC1, GABARAPL2, GSN, IGF1R, IKBKB, IKBKG, IL1B, IL1RAP, IRAK4, IRF1, IRF2, IRF4, KPNB1, LAMP2, LAMTOR4, MAP1LC3B, MAP2K4, MAP3K1, MAP3K14, MAPK1, MAPK3, MCL1, MFN1, MYD88, NFKB1, NFKBIA, NFKBIE, NLRP1, OPA1, PAK2, PIK3CD, PIK3R2, PIK3R5, PINK1, PLEC, PLIN3, PPP3CA, PPP3CB, PPP3R1, PRF1, PRKACA, PRKAG2, PRKAR1A, PRKCD, PRKX, PSMB10, PSMB3, PSMB8, PSMB9, PSMD12, PSMD9, PSME4, PSMF1, RIPK1, RPS27A, RRAGB, RRAGC, SATB1, SCAF11, STAT3, TFDP1, TLR4, TNFRSF10B, TNFRSF10C, TNFRSF10D, TNFRSF1A, TNFRSF1B, TNFRSF25, TNFSF10, TRADD, TRAF1, TRAF3, TSC1, TUBA1A, TUBB1, TUBB4B, TUBB6, UBAP1, UBC, UBE2V1, VIM, VPS37C, WDR45, WIPI2, XIAP, YWHAB, YWHAZ
